Paper: PMC11524442 (part 1 of 2)
Source: Rummagene, which extracts columns of genes from supplementary tables. Genes are given as human symbols even where the study used another organism, and not in the table's order.

Column: dmm-17-050566-TableS6.xlsx-Table_S6-Table_S6_Upstream_regulators_identified_in_D7_endometriosis-like_lesions_vs_decidualized_endometrium_from_C57Bl_6_mice
Genes (2433): CDK2AP1 OXTR APOL1 RORA LRP2 SUMO3 SP6 PLG PBRM1 DDR1 DEK PGLYRP2 MAPK7 YY1 OAT C1QA IL20 MED13 AXL CSHL1 RC3H2 ZNF521 LOXL3 ITGA2 CRYAB TLR2 ALOX15B CD200R1 ETV3 TNF MGP ASPN PTCH1 FOXN1 GLIPR2 BACH1 ATP8A2 ADH1C IKBKE HMGA1 PIWIL4 GSTK1 CYP4A11 SIRT1 FKRP BDKRB1 PGR FSTL1 PTPN6 FAT1 TGFB1I1 BMP6 ARID1A SCIN SENP3 SH3GL1 CD47 TNNI3 C1QTNF6 LUM LAMB2 THY1 PRKN CCR2 CLCN5 HNF1B TIRAP CAVIN1 TIMP1 TAPBP MYD88 STING1 MBIP RNF2 CD99 NFYB PKM PRDM8 CALR CREB3L1 LRRFIP2 PALMD ASXL1 FZD5 CNR1 SPDEF MYT1 PRMT1 HIF1A HIPK2 CTSZ PTPN1 PTH1R MAP2K6 INHBA SCGB3A2 ZNF708 BAX PON2 TCF4 NNMT EREG FOXO1 TMEM106A ARID3B DES ISX STK26 KRAS ZNF768 TFCP2L1 SCRIB REN USP33 CD24 RUNX2 BRMS1 CXCL12 MBD2 TFEB MASTL BCL2 PPARD HCAR1 PPBP TRMT61A FST PRODH TDO2 PTPRJ SUPT16H CDKN2C STX18 THAP11 ACTC1 PIAS1 RPL13A MECP2 EIF4G2 KAT5 NFASC PDLIM7 IFNL2 MAS1 ILF3 ST13 CSNK2A1 FRS3 FANCC ADRB2 APP TRIM72 CAPN1 KDM1A NFATC4 TREX1 TLR4 NDRG1 PTPN22 STRA6 POLG2 GNAI2 CDH11 ALDH2 CKAP2L CREB1 IL18 THBD GNA14 LDB1 GAPDH FBN1 VCAN CGA PARD6A GNA15 PFKFB3 LMNA RNASEH2A ITGB5 WSB1 USP7 WBP2 ITGB6 PLCG2 IGF2 CDC20 RBP4 SNTA1 MST1R POU2AF1 IRF2BP2 TBL1XR1 GABARAPL2 STK40 E2F1 GCN1 SKI RPA1 FHIT NUP155 ARHGAP5 BTNL2 MGA RHOA HECTD2 ADAMTS9 ERCC5 THRA PPT1 OGT ANGPTL2 PTPRE ECSIT CXCR3 IL27RA FOXC1 CYP7A1 PRF1 ADAM15 STAT5B TMEM165 NLRX1 CACNB4 G6PC3 METTL14 ACVR1 TYRO3 MKNK1 ZMYND10 MARCKS BMP10 NKX2-5 FGFR3 CALCRL SWAP70 RAPGEF4 EPOR WWC1 CCAR1 TCF7L1 TNFSF13B EHMT1 SFN RASGRP4 CLEC11A ITIH1 ETV7 CDK19 RAF1 SGO1 ALB TEAD2 COQ7 TIPE1 ITGA5 HNRNPLL EHD2 NCOA3 RARRES2 ID3 ITGAM PIK3R1 SUMO2 ZBTB7B HOXA7 MEOX2 AGER BCAP31 VEGFB ADIPOQ RGS1 PELP1 MYB RHBDF2 ZNF382 LAMC1 NFAT5 GLI3 EFNA4 ATXN3 NLRC5 GNB2 PAX6 DIPK1C C3AR1 CDH3 GREM1 IRS1 ZBTB20 GPNMB TNFSF9 CEBPE DNAJB6 MAF IL12A ATP6V1C2 ACTB IFNLR1 LILRB1 GPR68 CDX1 MOG UFD1 TSC1 TGFBR2 FERMT2 TNFRSF17 STEAP3 KDR IFIH1 GAS6 KCNK2 SCN1B BRD4 MAPK1 SPTBN1 POU2F2 NUPR1 GDNF FFAR1 MBD3 SLC2A10 LRRK2 OVOL1 TASL EGR1 PRKACA ENPP2 CCBE1 VSIR ITGAV G3BP1 PHLDA1 ESRRA PPRC1 POSTN SMURF2 SMARCA4 SYVN1 MFGE8 ASCL2 MSTN BMP1 SMOC2 MYC IFNA4 ZBTB17 FGF21 PLA2G5 PSIP1 SSPN CELA2A FAS RYBP TTR FKBP1B SENP1 ZNF85 MMP2 RBCK1 NEUROD1 YTHDF1 GSTM5 ETS1 ACSL4 PURA SATB1 MEF2D TAF4 ZNF217 DIO2 PLIN5 SIGLEC1 IL17F GSE1 TXN2 TARDBP USP1 FDPS HPX MEF2C LRRC8C NLRC4 NFIL3 TAF4B TNFRSF11A ZC3H12C TBXT BRCA1 FAM3B C3 MSC RARG RRP15 GLIS2 IL31 PTGS1 ABCA1 MTF1 PADI4 HMGB1 LY6K AMBRA1 FRMD6 NCF1 FOXQ1 ETS2 PDK2 PCSK9 KRT17 CXCL3 NREP RALBP1 ABCA4 RAI14 VEGFC CDC73 EPHX2 NR4A1 ATP7B ADGRG1 MTNR1B MAP3K14 AGT TINCR TRPV4 HGF MARCHF1 COP1 SMARCA5 CXCL6 RNASEH2B CLDN6 SAFB HNRNPA2B1 LIMS1 ANXA7 TBP SLC27A1 RNF31 TRAF3IP2 CACNA2D1 USP18 ADM ZNF106 CACNA1C RFX5 DKK1 BTK PRKAG3 LAS1L ID1 PLAG1 RCE1 ALK KLF2 EIF2AK2 SOX6 PIEZO1 VAV1 GLI1 MMP9 AHR ZNF91 MARCHF5 WNT4 MIA PRKDC CDH1 LSS TET1 OVOL2 AXIN1 PRDM1 HP TSC22D3 TXN GPRC6A IL36B TRIM21 ATF4 NPHS2 PHB2 NEDD9 KLK1 CYP27B1 WTAP CD28 ROCK2 MBNL1 FABP3 RPRD1B RUNX1 NUCLEOLIN LAMA2 HNF4A CCNC AMFR IL18BP SMTNL1 VIPR1 PRKCI PLA2G6 UBAP1 H2BC17 TRIM3 SUCNR1 ASAH1 IGSF11 HIVEP1 MRTFA JUN IFNAR1 NTRK2 RXRB ITPR2 PYCARD GATA4 MDGA2 STX2 CCN5 BDKRB2 KLF3 PNPT1 ADORA2B MRGPRX3 ERF CSF2RA TBX5 FBLN2 CDK6 BMP4 FOS PCYT2 POLDIP2 HHEX LIPG FLCN ATOX1 IL7 NRCAM EEF2K AMBP HOXA11 EBI3 AMOTL1 LEF1 RNF111 MZF1 FGF1 HMGB2 PRKD3 SCT PLIN1 SUPT20H TRAF6 TLN1 STAT2 EP400 KDM2B TAP1 ADAMTS12 SRSF1 MED12 EN1 RLIM FOXA1 TCL1A TNFRSF14 SERPINC1 ITGA1 IFNGR1 TYROBP SLC47A1 ETV1 DKC1 MAP2K3 PPIF GRIP1 CXCL2 TAC1 MET DDX5 NTN1 ECHS1 CD70 SOAT1 CIC SPTLC2 ZEB2 NFATC3 PANX1 SMYD5 IL12B SCNN1A STX12 MMP13 HDAC1 TNFSF15 SIRT4 CSK COL9A1 ITGAL PKNOX1 FYN RELA CLEC4E ZBED6 FAF1 ETV4 PODXL NODAL IFITM1 DPP4 GRK2 RUBCN VLDLR PARP10 FABP5 GNAI3 RUNX3 ZNF281 PSG1 BMI1 HSPG2 ZNF24 COL5A1 BCL3 SP110 CPT1B CDK5 RDH8 RBL1 CAT ANGPTL4 HSPBP1 NEK6 CD81 TICAM1 CHRNA7 CST3 DCAF1 XDH ARHGAP21 TNFRSF18 SIN3B HMOX1 ZFPM1 COMMD1 PEMT HTR4 ESR2 MAP3K1 SOCS2 RARB LIF SOCS1 MANF PAEP IL33R RELB TCF7 TJP1 ARG2 PRKCB TNFAIP3 ZFP36 EIF4EBP3 PDK4 PIGR TFAP2C MMP12 CCDC12 PIKFYVE OTUB1 AIM2 KITLG TRIM24 ATF2 PSMC3 VIP TBX2 RIPK1 OSMR SOCS6 IGF1R EGLN3 PROK1 STEAP1 VAV3 APOB AVP INS PARP2 C9 CIP2A SOX12 STAT6 S100A4 VEGFD RNF187 EIF2AK1 KAT2A HSPA9 NSD2 PHF1 SF3B4 PEX14 SIX5 GSK3A SLC7A2 DIAPH1 RDH10 ORMDL3 EPAS1 CCR5 IL6ST FOSB C5AR1 KIF1B EFNA1 MAPKAP1 SP100 GLIS1 FZD9 PTGIS CITED2 CLIC4 POMC RXRA HAVCR1 CYP27A1 CASP8 NRIP1 CXCR4 MMP1 GPC1 ELK1 LDHA NHERF1 DUSP9 IL9 NEFL AGTR2 KCNE3 TLR8 CMA1 DDOST IKBKB NRP1 WLS IL3 MFAP5 ANKH THBS2 EGR3 MAX MRTFB TSHR PRKD1 CNR2 SIM1 ABCC1 ANXA2 NSRP1 MB PKIA SERPINB7 IFNL4 EFNB3 RCAN1 CDKN1A BANF1 CD14 ELN ANPEP MSN ZNF385B IL36A CD163 CCL11 MEIS1 MYOF RASSF8 SALL4 CCRL2 COLEC12 KCNIP3 CAPN6 CD44 DNMT3B CERK CAMK4 NCOR1 RETREG3 MS4A1 BHLHE40 STK24 FASTKD4 RGS4 EHMT2 LHCGR F13A1 SLFN12L CIDEC PDCD1 TET3 GIPR WT1 USP19 ZNF429 WNT5B MEIS2 XRCC5 RFXAP NPC2 PPM1B SDCBP RIOX1 FAAH EIF4B PINK1 IZUMO1R BARX2 SPTLC1 SPARC IFRD1 UXT AGTRAP DHCR24 HBEGF CMTM4 DOK2 LRBA TRG HOXD13 NPC1 HFE HNRNPU FGF10 RAC1 ABL1 NEIL2 EIF6 ALDH1A2 CLU PTGER2 SERPINF1 HMG20A RGS2 QKI NCSTN NOG TLR5 CASZ1 RC3H1 HERC2 CHD4 CRP DBI VEGFA SIRT2 MALT1 SLC9A3 PDZK1 CTSE NR1H4 COL11A1 CDH2 SOCS3 ARHGAP4 ADAMTS18 SF1 GNA13 PAX3 WAC LRPAP1 GPR84 NR2F1 TCF20 TP73 ALOX5 PAK1 LHX2 ADORA2A MAP3K7 TFAP4 MUC2 PRKCE CLEC2D CHIT1 ZBTB16 SERPINA4 TCF3 SERPINA3 NDUFS4 FGFR1 CYBB DOT1L FZD2 LMX1B SOX11 SHH TMBIM1 FCGR2B MAPK9 ADAM19 SLC15A4 CAV1 VCP RNF40 SESN2 TSC2 SGCB IRX5 FBXO42 URM1 STEAP2 KNG1 SLA SP7 ADAM32 CSF3R INHBB NKX2-3 SPP1 HR ERBB3 IL38 SSB FADD IL7R ITK SPHK2 SQSTM1 LORICRIN HNRNPL CRH VHL HLA-DQB1 ABCB4 CLEC10A MCAM MUC1 MKX ING1 MAP3K3 TRAIP DSPP LGALS9 GALNT6 CTR9 CD300LD ICAM1 DEF6 KIT OSCAR ISG15 TFF3 RB1 CCL4 NR3C2 RBPJ ANGPT1 TLR9 PHLPP1 RUNX1T1 CSF1 IFNB1 H2AX SOX15 LILRB4 PSMC5 PTGER3 HEXIM1 NFIC ZBTB18 NTF3 NOX1 MAP3K4 FCGR2A FBXO32 S100A8 NGF NRF1 COLQ KMT2A NEUROG1 SERPINA6 IL21 IGF2BP2 SMYD2 TGFB2 SERPINA1 GABPB1 TOPBP1 AGO3 OTX2 MSR1 CETP ZNF710 FN1 ERBB4 SMAD5 MGAT5 PRKCA APC EIF4E RANBP3L ADAM17 IL17RD SIAH2 TBX21 BCL6 IGFALS ROR2 RETNLB IL17RA GPR34 PSMB11 APOD STK3 IL2 IL12RB2 DLC1 PLK1 ISLR CD2 IRAK4 TNFRSF12A CASP3 MAFA ITCH GPR174 NPY MYOD1 GPR151 ZXDC IL1A MBD1 RAG1 PLCL2 CX3CL1 OXT NUP205 CD40LG ZUP1 SOX4 BIRC2 CD276 TCF7L2 TNFRSF11B INSL5 LBP JARID2 UGDH SLC25A13 GATA2 ZNF665 IDH2 AHSG CEBPD C5 CCND1 CACNA1D INSR CLEC7A NFKB2 YTHDF2 HNRNPK MAFK IGFBP7 DNM1L MFAP4 ARTN IL1B ISL1 NFIX PRKCD EPCAM PTX3 TRADD FOXG1 KCNJ10 SOD2 B4GALT1 ZNF202 JAG2 SEMA7A CD200 SNAI2 BDNF CHD1 GATA3 ITGB8 BRAP BAG2 SCARB1 TET2 SLC14A2 DMRT1 IL4R ABCB10 IQGAP2 INSIG1 IRF1 PDGFC BMPR1B ERP29 SOX3 SP1 IRF9 CLEC4A IL10RA SMARCA2 NEK2 SFTPD PTK2B ORAI1 GRB2 ACVR1C ST14 RORC MTA3 LOXL1 STK11 WNT5A REL CASP6 CCR1 EHF SRA1 ANKS6 HYAL1 UBP1 EOMES KEAP1 CYP1A2 RIGI RAD21 CDX2 CYBA IL11RA CTTN SF3B2 TWIST1 CBFA2T3 NPM1 SRC EGF LRP1 PRRX1 CD5L SYT11 CLEC1B COL18A1 RRAS2 FOXP3 GBP5 IL27 PLEKHH2 TBK1 DRD5 CYP51A1 NOSTRIN ZBP1 WNT3A INHA MAP3K5 ASXL2 NRG2 GABARAP NCOA4 BSCL2 NR1H2 DIRAS3 MED1 MITF IRF3 LAMA1 PPARG RET FNDC5 STAT4 PAX2 MST1 MYF6 GDF11 FHL2 TNC MAT2A TBXA2R OLR1 ELF3 UCN2 NR0B2 ADAMTSL2 ADAM9 TRMT6 IL1R1 ENPP7 WNT7A CXCL10 DUSP1 NFYC NOS3 ACKR2 LGR5 FABP1 RIPK3 BGN TNXB C1QTNF12 NPPB TFAM CDK9 ALKBH5 CTNNB1 ZNF350 ITGB1 BCL2L11 TG ZBTB10 PLA2G2F NR1H3 IFIT1B DUSP10 SELPLG METTL4 HDAC8 USP8 SOX2 COCH LRRC32 EGLN1 HEY1 FKBP5 IRF2 NCR1 CXCL8 IKBKG OCLN HAVCR2 SSTR2 TPH1 PITX3 ACKR3 FZD8 SAV1 THBS1 HSP90B1 GPR15LG ERBB2 PRKCZ FEV SMPD1 BCL2L1 IRAK3 TMPO HAS2 IL4 CNTF ETV6 ZYX KLK3 GRK3 RNF138 ZC3HAV1 CDO1 SETBP1 IRGM DCLK1 SELP PBX2 DDIT4 OLFM4 PTGIR UTS2R CUX1 CUL3 DUSP11 PLIN2 GSR ERRFI1 ZC3H11A CEACAM1 CCL20 HOXC9 LLGL2 PRKAA2 CREBBP NFATC2 RNASE1 THRB DDR2 EZH2 CASP1 ITGB2 HOXA10 CD36 LIPE PSEN2 ESR1 NONO CAV3 KCNK9 GLUD1 B3GNT2 PRMT7 LY75 SEMA4D FLI1 PAX5 L1CAM PDCD10 COL2A1 INPP4B FASN CACNA1A PLEKHA2 MAPK3 MECOM MFSD2A NAMPT CRHR2 ITGA4 ALPL MAP2K4 MAPT HTR2A MAGI1 GCG CCNA1 SH3KBP1 MLLT3 LATS1 EED UCP1 EDNRA CLEC14A CD9 RBP1 HSPB8 CRY1 PADI2 IL32 OPN3 ELMO1 IFNAR2 TAB1 TSLP UNC5B FECH LPL RTKN MADD IRX3 FOXO3 NFKBIB CTLA4 BID IFI16 SIRT6 YWHAG EFNA3 PIP5K1C FOXL2 WWTR1 CXXC5 ZFP36L1 MFSD8 GPER1 LCAT APOA1 CFTR INHBE FLT3LG ELF4 GLS THBS4 METTL3 CARM1 NIPBL CHRNA1 KCNJ2 USP22 BHLHE41 IFI30 MICU1 ETV5 COX4I1 PDGFD CD40 STAT5A ULBP1 CNOT7 TRPS1 FOXO6 DSCAM FOXK2 YBX1 FZD6 STAR KIRREL1 MTOR IMMT LATS2 TEAD1 IL6 PDGFB IDH1 SELL AIRE UBR5 DLGAP1 CASP4 LAMP2 PLAGL1 AEBP1 ZNF384 SPHK1 PCDH11Y HOXD3 DDIT3 HOXA13 BCOR TSHZ3 CCL3L3 MRPS18B FKBP4 ZNF503 FOSL1 GJC1 IHH CPXM1 PAFAH1B1 GPRC5A DCN KDM3B RBFOX1 GLB1 IGFBP3 TP63 SLC19A1 ZNF254 MEN1 JAK2 KSR1 PPP1R18 SELE B4GALT6 MYRF FTO RLN2 RABGEF1 ATP6AP2 CRBN ITGA6 TRAF2 RBM20 NELFB MNT RELL1 FABP4 GLUL PTPN11 SATB2 TWIST2 HOXA3 PAF1 S1PR2 ODC1 NANOG EIF2AK3 NKX3-1 MACROH2A1 MDK CITED1 GLDN RAB2A APOH SLC16A3 MBP ZDHHC7 NFYA DOCK8 RXRG HMGA2 ITGB3 DMP1 ABCD1 BAHCC1 PNPLA7 NLRP3 CTSS MYOC DNAH8 CD274 SMC1A ASCC1 NPR1 SLC2A11 TNK1 NCR3 IFT88 GHR GAS2L3 STS AHI1 KAT6A UBE2I SPIB NRG1 BTC ZNF32 SOD1 NTRK1 BLVRA PLP1 PTAFR PRTN3 ACKR1 ATN1 PLCL1 TGFB3 PLA2G10 SCX MMP7 CDKN2B ADAR S100A9 SMARCD3 CNOT3 CHKA SIGLEC7 DLX1 HOXB1 MAPK11 MTTP MLLT1 HOXA9 FBLN5 IGF2BP1 F7 ZNF43 GSTO1 HERC3 SKP2 TAFAZZIN USP37 HPSE AMOT PPARA PDE4D NRTN HDAC6 CEBPA ERFE TFCP2 DSCAML1 HOXB5 MC3R DNMT1 KLF15 BNIP3L DGAT1 LRP5 KLRB1 HEY2 NLRP12 PPP1CC CCN3 BRAF TXNRD1 KAT2B MTBP HTT TEAD4 IL23A SERPINE1 TRIB3 EIF2S1 MEX3A GDF15 N4BP1 NQO1 ATG5 FCER1A BTBD7 CDC42 NOTCH3 CEBPB ARNT PML ROBO3 CHADL TAOK3 MYOCD JAK1 DICER1 ALOX12 CD180 TEAD3 FCGR1A TLR3 HOXC8 LDLR CAPNS1 MAFB HDAC3 F10 ACVR1B HBB JAG1 THPO PGF TNFSF14 ZC3H12A ST8SIA1 ABL2 B2M RIPK2 FEM1A NDP EPHB4 HCFC1 LRP6 ADRA1D PAPPA FGF8 PIK3C3 SOST MMP8 ARNT2 WNT1 OTUD1 PON1 SDHB PLCE1 SGCA IL19 PKP2 KMT2D SGPP2 DHX9 CHRNA9 PLEKHA1 NR2F2 SKIC2 EEIG1 MARCHF6 ADGRF5 PARP1 LGALS3 GDF9 SCUBE3 IL13 NDN TP53 DKK4 IL33 USP36 LAIR1 FZD4 CD209 C7 GNA11 GPS2 SOCS7 GRP PPP3R1 ITGA11 PLK4 IL5 HDAC4 PHACTR1 ITGA3 CARD9 ADCY7 LILRA2 TNFRSF1A ADRB3 CBX7 COL4A3 ADORA3 CXCL5 TM4SF5 DSP CP COMMD3-BMI1 PIK3CG SLC22A5 MAOA KCNN4 PTGDR IKZF4 MAPK8 DAG1 AKR1B10 LTBP4 CSF2 RBM5 CGAS TREM1 SLC30A7 PTMA TFRC GABBR1 EGFR NFE2L2 SMAD1 AR ANXA1 H1-3 QRFP DDB1 GSN FSCN1 ZBED2 IL36R F2 SRSF6 IL37 GCH1 ZNF148 TPM3 PRL RASAL2 IGL ATIC ACTN4 CXCR2 COL1A1 RCOR1 ATG7 F3 LAMA5 EIF4EBP1 MVP MATK SP3 CAMP MAPK14 FGF4 PTEN FOXO4 CXCL16 NEUROG2 FLT3 SBDS PBX1 SIN3A EFEMP1 CD83 PAK4 BIRC5 PRNP NFAM1 ADRA1A RNASE2 ADAM10 HAND2 ASPM AIP IL2RG ILK MMP14 CDH4 CCN1 CYP1A1 PTGES3 ALOX15 ADRA1B LYN POU4F2 HNRNPAB HOXD8 ACTL6A PTGS2 PSMD4 GATA6 MAP2K7 GFPT2 IPMK RBBP5 HRG COL1A2 POR PLAUR ENG PNPLA2 LPIN1 SCAP DDX25 AGK PRDM16 CCL5 FGF9 HTATIP2 ZNF528 ZMPSTE24 DUSP4 NCR2 KLF5 FSHB PTHLH GAB2 LOXL2 FURIN TNFRSF8 CD5 PTBP1 APCS VDR HSD17B4 SLC2A1 FES SDC3 TIMP3 KL DYRK1A TNFSF12 LTBR LY6E FERMT1 F2RL1 MIIP LGI1 DYRK1B EBF2 B4GALNT1 SLCO1C1 MDM2 CDR2 ZBTB48 FPR2 SRD5A1 GABARAPL1 SNAI1 LECT2 ZFP57 HDAC2 DUSP5 PTPRC MEF2A A2M SIM2 CLCN3 RND3 CTSK CBX5 VSX2 PGRMC1 KLF17 NFIB AGTR1 SOX10 HOXC6 TRIM37 PCYT1A HOXA5 PHC2 ELAVL1 NUDT21 SOX7 CDON METRNL HMMR SH3TC2 NGEF NKX2-1 NFATC1 SIGIRR HBP1 SAA1 PIM1 SYMPK CCDC80 FGF13 CELA1 RASSF1 IDO1 GRB10 POMGNT1 CASR A1BG GNAQ CALCA H3C6 NLRP1 NFKBIE ARSA NSUN6 GIP PPP1R13L PTPRA VIPAS39 NOTCH1 SETDB1 SLC16A2 PDE4A ZEB1 ENO1 BAG1 GABPA MSX2 NR1I2 ADIPOR2 CBFB ADCYAP1 PDLIM2 EIF4EBP2 ZFHX3 CD86 SGK1 PARK7 FERMT3 EIF2B5 OSR2 IFNL1 PAX1 CORT PDK1 PPARGC1B AKAP12 FOXA2 MED16 SCARA5 NCOR2 TNFRSF1B F13B NME1 SMAD3 MAPKAPK2 CBL IFNW1 SUZ12 SLPI TYK2 USF1 CSF1R CBX2 IL22 NR4A3 WFS1 CCN2 ADGRE2 NDRG3 ALDH1A1 TAL1 TIMP2 ZNF431 USF2 P2RX7 GATA1 HOXD10 CDKN2A RPTOR MEDAG MIF MTA1 ACTA2 HOXA4 NCOA2 PLAT SREBF2 PLA2G1B HIF1AN TLR7 SERPINB3 RHO SDC2 PPP2CA SEMA3F SPRY1 CD38 WWOX S1PR3 TDG ATP2B2 ID2 ERN1 ADA NGFR FASLG TGFBR1 TRAF3 NOS2 IL1RN TNFSF13 MAD2L1 LGR4 RETN KLF9 SNCA SMAD7 SIAH1 FOXP1 HDAC10 TNFAIP6 PUM2 IKZF1 POU4F1 TERF2IP ZFYVE9 SDC4 CREM PRKG1 NT5E CSDE1 TREM2 ELANE ADAM12 ZFP91 LTF SLC27A2 ACVRL1 SPNS2 NR5A2 SLC7A11 TRA2B CCN4 IKZF3 DIO3 CLPP IL15 LETMD1 CLEC4G ELOVL3 HEMK2 GHSR RAC2 BMP7 ATF3 EPHA2 BMPR1A SMAD6 MAP3K8 IRF5 AMH PPARGC1A ZNF282 FSHR DNMT3A VIM TSPO PLAU OGG1 ACE2 S1PR4 CYGB MUC4 PTGES KDM5B GNAS ARID2 F2R ARRB2 IL6R HPGDS CADM1 GJA1 CRKL IL1RAP MAPKAPK3 RPSA ADRB1 IRF7 LMO2 S100A7 FUT8 SPRY2 FOXM1 APLN PCGF2 DSG2 ST6GAL1 STAT3 LMO4 CHI3L1 TGFA PBX3 PKHD1 HDAC5 FOXC2 BOK TBX3 GRIN1 GBP2 ARRB1 LY86 SETD2 MZB1 LCN2 RNF5 KLF6 CBX8 SOX8 GFI1 RHBDD1 CD3E TFAP2A HSF1 BGLAP DIO1 SCGB1A1 TERT APBA3 DMD EGLN2 IRF4 RAG2 VTN ICMT IFNL3 CELA3B SFRP4 NOTCH2 TNKS NOD2 LRP4 SIX2 STIM1 MAP2K1 GNB1 APOM CCL2 CLOCK SFRP1 NRAS EPRS1 LGALS3BP SERPINE2 PARP3 IGF2R KDM3A PTK2 IFNK CIITA CDKN1B SLC3A2 BMX NTRK3 CH25H CDK5R1 KDM8 S1PR1 IGF1 IL10 CCAR2 EFNB1 HDGF NOX5 INPP5D GLI2 RBL2 SPON2 GSDMB FLII MERTK ACOX1 LHX1 SGCD CCL3 ROR1 LACTB SLC27A4 SCARB2 DRD2 ATP2A2 MPZ PRMT5 PLA2G2D ACHE GPX1 BAK1 LIN28B FOXF2 RPRD1A AKT1 FOSL2 PSEN1 SLC4A1 MDM4 SS18 IRF6 SORL1 LGALS1 NAB2 SCARA3 MAP2K2 GPD1 SFTPA1 RGS10 SIX1 PAX7 HVCN1 BRD2 ATP6V0A2 HJURP ANGPT2 GDF2 POU5F1 LEPR CYP1B1 CARD8 AIF1 TNFSF11 RYK IL11 AMOTL2 ILKAP SLC39A8 HRAS VASP LRAT CCR3 GRN L2HGDH HLX HIF3A FKBP10 GPR50 PLD2 CCL18 HIRA MAVS ZNRF3 PITX2 NR4A2 PTGER4 KLF11 PAK2 NEU1 CYP2J2 TNFAIP2 NBEAL2 CENPN UHRF2 SFRP5 KRT14 MYCN UGT2B17 VGLL4 TXNIP NGLY1 JUNB SASH1 IFNG ARHGAP31 PF4 MYBPC3 HSD11B1 ANP32E DENND5B RAPGEF3 ROCK1 TNFSF10 ERG NAB1 RPS6KA5 DVL2 DHH PRKAA1 BSG AGO1 FFAR3 IFITM3 DBN1 GRIN2A MGAT1 LMNB1 PROC PTN HOXB7 ZKSCAN3 TNFRSF9 NPLOC4 IFNE KDM6B BMP2 MAP2K5 DNASE2 TMSB4X MTDH FGF3 RSPO3 ZFPM2 METTL8 SULT1E1 P2RX4 TRIM31 LPAR1 LAMA4 ZNF100 BMP15 MLX KRT5 IFNA2 PTH UGT2B15 CHUK GSDMD MTNR1A NCOA1 UBE2K YAP1 AGO4 CR1L IL36G VGLL3 MYO6 SREBF1 IRF8 PER1 GPR55 GNLY TIA1 ITGA9 SND1 CTSB KMT2C FGF19 PDGFRB CISH CTBP1 CYP2E1 TCF12 BMPR2 EFNA2 LRP1B CYP19A1 GPBAR1 EEF1A2 TGFB1 CSF3 IRS2 SMAD4 NR3C1 SMAD2 IKZF2 DLL4 NFKBIA RFXANK UPF2 EPO EP300 STAG2 SMARCB1 ELF1 OSTM1 PARG CCR6 PDCD5 MOGAT1 SPI1 NOX4 BMAL1 FOXL1 CCL21 SIGLEC8 APOE WNT11 LEP SERPINB4 STAT1 FGFR2 CDKN3 SULF2 SOX9 OGA JUND IL17A FGF7 SRF PROCR NQO2 SAMSN1 FGF2 SMO CTF1 TFAP2B SELENOS EZR PTCH2 LTB4R CBX4 CLDN7 PIK3CA LIN28A EWSR1 TXNDC5 RARA PTPN3 NFKB1 PKD1 PXDN TGM2 KLF4 PARP9 SCD ABCG1 SYK TFE3 TPX2 CTSG PRELP MGLL OSM EBF1 IGFBP2 SUCO TAC4 DYSF EXT1 ID4 EDN1 FH PIAS3 PYY GPX8 ANXA6 DGCR8 MED13L EFNA5 STAB1 EGR2 PRDM5 HIC1 PIN1 IL13RA2 CTCF
